Paper: PMC5290621
Source: Rummagene, which extracts columns of genes from supplementary tables. Genes are given as human symbols even where the study used another organism, and not in the table's order.

Column: 12974_2017_Article_806.nxml--Rhesus_astrocytes; 12974_2017_Article_806.nxml--Unnamed_3
Caption: that were released from the studied glial cells in the presence of Bb. Table **1**  Cytokines and chemokines are induced by Bb in glial cells of the CNS and significantly reduced by dexamethasone (when used at concentrations of 150 μM; p < 0.001), as evaluated in culture supernatants after 48 h. Meloxicam had no effectMediator pg/mLIL-1βIL-2IL-6IL-8IL-10CCL2CCL3CCL4VEGFGMCSF0
Genes (8): CCL2, CCL3, CCL4, CSF2, IL10, IL2, IL6, VEGFA
